Paper: PMC5595995
Gene lists read by software from the paper's tables and supplementary files (Rummagene). Names were converted to human gene symbols, whatever the organism studied; row order is not kept.

Column: 41598_2017_11800_MOESM2_ESM.xlsx-S_Table_7-Gene_Symbol
Caption: methylation by interaction between H3K36me3 and DNMT3b is involved in ES-specific functions. We screened **4**  Supplementary Dataset1-7
Genes (395): AARS1, ABCE1, ACAT2, ACLY, ADAR, ADH5, ADNP, ADSL, AHCTF1, AKAP17A, ANAPC7, ANKLE2, ANKRD61, AP3D1, ARHGEF2, ARPC2, ASPM, ATAD5, ATIC, ATP2A2, ATP5F1A, ATP5PO, BAZ1B, BDP1, BFAR, BRD8, BRD9, BUB1, BUB1B, BZW1, C3orf38, C6orf62, CAD, CANX, CAPNS1, CASC3, CASP2, CBS, CCAR1, CCNB1, CCNB1IP1, CCT3, CCT4, CCT8, CDC25A, CDCA2, CDK12, CDV3, CECR2, CENPH, CENPI, CENPM, CENPU, CEP95, CHAF1A, CHD1, CHD4, CHD8, CHEK1, CHFR, CHTOP, CNOT1, CNOT7, CPSF2, CPSF3, CPSF7, CSE1L, CTBP1, CTPS1, CYCS, DDX17, DDX21, DDX27, DDX3Y, DDX42, DDX46, DDX50, DDX52, DDX6, DENND10, DFFA, DHTKD1, DHX36, DHX37, DHX9, DKC1, DLGAP5, DMTF1, DNA2, DNAJA1, DNAJA2, DNAJC7, DNMT1, DYNC1H1, DYNC1LI2, EBLN2, ECT2, EDRF1, EHMT1, EHMT2, EIF2AK1, EIF2S3, EIF3A, EIF3B, EIF3D, EIF3L, EIF4A3, EIF4B, EIF4G2, ELAC2, ELP6, ENO1, ENTR1, EP300, EPHB4, ESRP1, EWSR1, EXOSC10, FAM193A, FANCA, FASN, FLNA, FLVCR1, FNBP4, FNTA, GART, GCN1, GDI2, GEMIN5, GNL3L, GNRH1, GOLGA3, GRSF1, GTF3C6, GTPBP4, GTPBP6, GUSB, HAUS6, HEATR1, HECTD1, HELLS, HERC2, HMGCR, HNRNPK, HNRNPL, HNRNPUL1, HP1BP3, HSPA9, HUWE1, IARS1, IDH1, ILF2, IPO7, IVNS1ABP, JPT2, KANSL2, KDM4A, KDM5B, KHDC4, KIF11, KIF23, KIF2C, KIF5B, KMT2D, KNTC1, KPNA2, KPNB1, LAMA5, LARS1, LDHA, LDHAL6B, LDLR, LOC102724594, LRIG2, LRPPRC, LUC7L, MAN1B1, MASTL, MCM10, MCM3, MCM3AP, MCM4, MCM6, MDM2, MDN1, MED1, MED13, MED17, MIER3, MLLT10, MMD, MRPL15, MRPL18, MRS2, MSH2, MTHFD1, MTO1, MYBBP1A, MYH10, MYSM1, NAA25, NCAPD2, NCAPG2, NDUFS1, NEMF, NFXL1, NIFK, NIPA2, NISCH, NLRP2, NOL11, NOL9, NONO, NOP2, NOP58, NSUN2, NUP153, NUP155, NUP188, NUP205, NUP43, NUP85, NUP88, NUP98, NUSAP1, OGA, OGFOD1, OGT, ORC1, PA2G4, PABPC1, PAPOLG, PARP1, PATL1, PCGF6, PCM1, PDCD11, PDIA3, PFAS, PGD, PHC1, PHF5A, PLCXD1, PLK1, PLK4, PNN, PNPT1, POLE, POLR1B, POLR3A, POLR3C, PRDX6, PRIM1, PRKDC, PRPF3, PRPF38A, PRPF4, PRPF8, PRRC2B, PRRC2C, PSAT1, PSMA4, PSMB1, PSMC4, PSMC5, PSMC6, PSMD11, PSMD2, PTCD3, PUS1, QRICH1, RAB5IF, RAD1, RAD21, RAD51, RANGAP1, RBBP4, RBBP6, RBM39, RBM5, RC3H1, RFC2, RFWD3, RIF1, RIOK1, RIT1, RNASEH2A, RNPS1, RPA2, RPAIN, RRN3, RSL1D1, RSRC2, SAFB, SAFB2, SBNO1, SDAD1, SDHA, SDHD, SEC16A, SEPHS1, SETD5, SETDB1, SETX, SF3A3, SF3B3, SHMT1, SIN3B, SIRT1, SLC20A1, SLC25A6, SLIRP, SLTM, SMARCAD1, SMARCC1, SMARCC2, SMARCD1, SMC3, SMC4, SMG1, SMG5, SMNDC1, SNAPC4, SNRNP200, SNRNP40, SNX6, SRCAP, SRPK1, SRRM1, STIL, STIP1, STT3A, SUMO2, SUPT16H, SUZ12, TACC3, TAF15, TARDBP, TARS1, TASOR, TCP1, TERF1, TFRC, TIA1, TICRR, TNPO2, TNRC6A, TOMM20, TOP2A, TP53, TPM4, TPR, TRIM27, TRIML2, TRNAU1AP, TRRAP, TTF1, U2AF1, UBA1, UBA2, UBAP2L, UBR4, UQCRC2, USO1, USP22, USP36, UTP20, UTP4, UTP6, VCAN, VCP, WASHC4, WDHD1, WDR26, WDR4, WDR43, WDR75, WDR82, XPO1, XPO5, XPOT, XRCC5, XRCC6, YARS1, YEATS2, YME1L1, ZBED5, ZC3H11A, ZC3H14, ZCCHC8, ZNF207, ZNF331, ZNF496, ZNF639, ZNF649
